Paper: PMC5517520 (part 33 of 64)
Source: Rummagene, which extracts columns of genes from supplementary tables. Genes are given as human symbols even where the study used another organism, and not in the table's order.

Column: 41598_2017_5960_MOESM5_ESM.xlsx-Supplementary_Table_5-Unnamed_252
Caption: (PKSP) search to identify novel putative substrates of these kinases. The resulting search produced 1234**5**  Supplementary Table 5
Genes (1740): CCDC178, NFIX, GAS2L2, PDZD7, DYNC1I2, RESF1, BRD10, TRMT9B, PCDHGB4, AGO2, ARHGAP22, ARGLU1, PMEPA1, UBAP1L, MORC3, MYO18A, SPIC, RGS22, PELP1, ZSWIM6, CEACAM20, ERCC3, ABCG2, CCN6, AVPR1B, ZDHHC1, CCSER1, MSL2, ULK4, NAP1L3, SERAC1, MROH2B, GAREM2, BORA, RPA1, SPTBN1, SREK1, IRS1, OVOL3, CPAP, TCEAL2, CHD9, EPS8L1, FXR2, UQCRC2, CACNG5, UBN1, USP47, PRR36, OSTM1, CNTN1, SMG8, SCCPDH, NCBP1, IGDCC3, ERICH3, BIVM, SMCR8, C1orf198, ZNF442, KRT6B, PEX1, MCM3AP, EMILIN1, IQSEC1, MAP3K14, ICE2, RIMS1, GZMM, PPFIBP1, KAT6A, FAM43A, NR1I3, MYO15A, DGCR8, COBL, CFAP70, RASSF4, MLF2, TMEM216, ENDOD1, CDC25B, TUT4, ESPN, MKNK2, TSEN54, NDST4, MAGEE1, EPB42, NSUN3, PLXNB1, CAMK2B, RAB11FIP1, RIMOC1, ZNF839, RGS12, RSRC1, LYSMD1, ZNF354B, PCNX2, GABRQ, MSLN, CCDC88B, MEOX2, GOLGA6D, TTBK2, DGKK, GC, ASXL3, ZNF638, TVP23C, RPF1, CUX2, BOD1L1, COPB1, SLC7A3, KIAA1671, ACSM6, UBXN10, GSE1, DCPH1, STARD6, ABT1, FRYL, PRKD2, ARID3B, OVOL2, TEKT2, IGSF9B, ADAMTS15, NKAP, USP19, GARNL3, KIF7, CHPT1, ARHGEF19, CAP2, ZC3H13, PTCRA, FRS3, RTTN, GRHL3, FAM184B, NEUROG3, CFAP47, VPS54, USP43, MAPK8IP1, KCNN2, GTF2H2, CELA3A, LRRC8C, SH3BP1, TREML1, UBE2E1, NISCH, EIF2AK3, NEBL, SART1, PCLO, CDH3, TPD52L2, FNDC3B, DPYSL2, PCDH19, RAP1GAP2, ACSF3, KMT2D, SNRK, OR14J1, MORC2, SCYL1, ZNF415, C3, MAVS, DDR1, DKC1, FRMD7, VCX, BAZ1A, TECTA, PSMD5, RTN1, SEZ6L2, LETM2, SHROOM2, NXPE1, NADK, SH3PXD2B, AHI1, MGAT4C, DNAI4, SNX11, SALL1, IRS2, PLEKHA4, CHSY1, MYBBP1A, PEF1, TACC2, USP27X, SPOCD1, TRIM22, BAZ2A, ALKBH1, MGA, KMT2C, RIF1, PKD2, CEP70, SH2D5, LDB1, LYST, KDM3B, CCHCR1, TC2N, HEG1, MAPK8IP2, SLC5A3, HEATR1, MYBL1, PPP1R14D, RBM15B, KCNG2, GYS2, HGFAC, HLA-DQA1, DYNC1LI2, PRKDC, TUBGCP3, ZFHX2, LAMA3, DYNLT5, ELK3, BMP7, ALS2, VCX3B, GMPPB, TCEAL4, NUFIP1, TRPC1, COL11A1, PLEC, USP24, CYP27B1, SNX10, SEC23IP, ANKS1A, NYNRIN, KCMF1, ADPRHL1, SKIL, ZC3H3, TNRC6B, BTBD8, STAT5B, SYNGAP1, INSYN2B, DRD3, CKAP4, DNM1L, C19orf38, PRICKLE3, ARFIP2, KRT76, ZNF831, LIMK1, MDFI, BRINP2, ZFP36L2, SYT4, ITSN2, CIZ1, ALPK3, ASTN1, ZNF318, CCDC7, GREB1, ANKFN1, MSANTD2, MSS51, ZDHHC5, RANBP3, CYP4V2, SPATS2L, ULK1, CASR, CNTRL, FGFR1, BTC, SPECC1L, LRRC58, CACNA1A, TNRC18, VCX2, RFC1, POLR3B, PLEKHG4B, MN1, ESYT2, USP31, EMC7, COA8, TYK2, CHD4, TNFRSF6B, DRC1, CFI, C16orf96, BBX, NUFIP2, LONP1, PPP1R16A, TFAP2E, PCDH17, NCKAP5, ARHGEF10L, BRSK2, PRCC, SIMC1, RPS16, JARID2, KANK1, RAB11FIP5, PLEKHG1, SALL4, TMEM200C, UNC119B, KSR2, AR, VPS13B, FBXO41, PRKCI, UBR4, RASGRP2, FIRRM, TRA2A, WDR90, NXPE4, KIF25, BTG3, ESYT1, NKAPL, KIF27, ADCY4, MICAL3, RASL12, COA1, CABLES2, ATRNL1, ARPC1B, KIAA1210, CTNNAL1, MTSS1, DSCAM, DNAJC2, BCR, REM1, KCNB2, FAM186A, POLR2M, NAV3, SERINC1, WASHC2C, FANCA, ABITRAM, DNMT1, OSBPL5, LIMA1, ZNF469, TERF1, CDH17, MYO18B, UTY, AHNAK, SLC5A9, KMT5A, PSD3, PLCB1, SPI1, RPP21, MAP3K9, ARFIP1, OOSP2, KLHL25, F8, MATR3, RP1L1, ZNF703, SETD1B, DGCR6, TRO, PRR13, ADCY5, SPEN, COL6A3, SPATA2, EMSY, PNISR, MTERF4, MAP4K2, RTN4, SPEF2, NTSR2, DNMBP, PRDM15, MALT1, CXXC5, CYP27C1, PPM1N, ZNF69, SIPA1L1, MDM2, CAPRIN1, RIMS2, USP36, GHDC, ARMCX4, SPG7, RNF19B, TMEM94, PAX1, LIMS2, VSTM2L, LY6G6D, FGF14, SUPT16H, SENP2, COG5, MINDY2, FHIP1B, RAB28, NRDE2, CEP170, TGIF1, BTBD18, PNPLA7, IFT22, ZP2, PLEKHG2, GLYR1, PDLIM2, SBNO2, RNF14, SSRP1, USP51, SLF2, HOMEZ, NUP42, CA8, AP3D1, PRDM2, AHDC1, NPFFR1, ATP9A, OFD1, AFF4, OTUB1, SPATA31A3, ASXL1, ARHGAP17, KMT2A, ABCF1, PIGO, ZNF532, EPHA1, MPIG6B, OR10Q1, PSMG2, ZNF84, PHEX, CFAP410, OR52E6, MLLT6, NFKB1, ANP32B, HPGD, TMEM74, PDZD2, BRD3, ATF7IP, SPATA31D4, BLTP3A, INCENP, TDRP, EHMT2, SFTPA1, HOXD4, EIF2B5, WASHC2A, TMEM150A, EIF3G, LUZP1, LZTS2, U2SURP, USP54, MMP14, NYX, TESK1, CBX3, NCOR1, RNPEPL1, ATAD5, PRKAG2, DBF4B, OPTN, PCCA, ANKHD1, LEMD3, BRME1, MAP2, RFC4, IL33R, KIF3B, CHRM5, MUC19, PDE8B, ADAM30, ANKRD17, UBAP2, BDP1, ATR, PTPN23, PHLPP1, UNC80, TECR, SUSD5, PRRG2, TACC3, BSN, CFC1, MAN1A1, BHLHE40, SMG1, AGTPBP1, CCDC13, SLC5A4, CFAP298, TNS3, CCDC66, MLH3, ROS1, BRWD1, PTCHD1, TRPC4AP, KRT6A, SV2A, PLEKHH2, UBN2, TAF1B, ZNF575, TBC1D4, SUCO, NLRC4, OTOG, TIAM2, NDST3, KRT6C, GSDMC, CCDC6, SGSM3, IRF5, RELN, SVIL, FGF12, SLA2, TMEM70, C2CD4B, EYA2, KIAA1614, WNK4, MACC1, MDN1, LAMC3, ARHGAP23, BCLAF1, TCTN1, HCN4, SMYD1, ZNF644, FAM187B, ADAM33, TLL1, TAF1L, WDR27, RAD54L, MORC4, ZNF620, SMC6, TMEM231, GOLGA7B, EML3, LIMCH1, DISP1, BLTP1, POU5F1, RETREG3, AMIGO3, SPEG, ERVK3-1, LEP, BMX, DDX28, FRY, FRMPD3, MYLK, CDHR5, SYNPO, GABRA6, ZCCHC10, SLC25A11, ATXN2L, ZNF441, F2RL1, AGAP1, TSC1, APC2, ZNF396, ABCA13, PPFIA1, MYH7B, ZCCHC3, GCN1, KIAA0930, TMUB2, CCNL2, GRAMD2B, CELA3B, HACD3, CNN1, ARFGAP3, CARD10, MARF1, ACSBG1, SNAPC4, ABL1, RREB1, KCNH2, DSPP, NELFE, GCLC, SLK, KIFC2, DDX23, CCNT2, HECTD4, PHIP, SLC4A8, PIKFYVE, INPP5J, DGKD, SLC2A12, CXCL16, SEMA4D, ALOX12B, RIN2, PCARE, SPACA1, ERICH6B, GINM1, ASH2L, ZBED6, GAB3, SLC10A1, NOC4L, APBA2, COA6, GAL3ST4, MRC2, LIPE, FOXO3, PROM2, PAAF1, E2F6, RUNDC3B, HPS5, DOCK10, NKX6-1, CCDC175, SF3A1, GLIS3, FAM174B, DMD, TM2D2, CDK13, CSAD, AFAP1L1, CEP128, PLBD2, RBM6, TLE3, VPS50, SLC13A4, TRIM13, NUP188, KIF18A, C4orf50, KIF3A, TAF1, ZNF629, CBLN4, TCEANC, ARID1A, RAB34, FLG, TNK1, BCAM, FIBIN, GEMIN5, APOB, SRRM2, CAMTA1, SAMD14, SENP7, FAM13A, SV2B, ZNF770, LILRB1, DENND1B, RANBP2, AARS2, WDR81, FA2H, NIBAN3, PLB1, INTS2, IGF2R, MKI67, AFF2, DGKI, RNPS1, ARHGEF1, DOLK, MEX3B, GPR162, RSPH3, KDM6A, MS4A12, CDCA2, DNAH7, RPTOR, AMBRA1, ADAMTS2, PASK, NOL8, DDX19A, CCDC170, UPK3B, BICD2, S1PR3, MYCBP2, ZNF875, TECPR2, RIPK4, CCDC24, ZNF440, GABRB3, SSC4D, PPRC1, MAP7, SORBS1, NDST1, NPTXR, WIZ, INSM2, CUX1, TAP2, ABCA1, NOTCH2, KRT10, ARMH3, LIPN, CRYBG2, KRT2, SREBF2, ARHGEF28, IGSF9, BICD1, ANKIB1, ERI2, USH1G, DNAJC13, TAB2, OSBPL1A, TGFB1I1, VPS35L, FBRS, OR10A4, DEK, SMARCAD1, GIGYF2, GRIK4, EDC4, ZIM2, MBD5, CCR1, TTBK1, CAAP1, CCDC183, PIF1, CDC42BPA, ACHE, ZCCHC7, MAP3K7, FN1, CABIN1, NLGN3, IMP3, KSR1, C2CD4A, MAST3, INPP5E, ABCB10, HID1, MYG1, OR8D4, MPPE1, SRSF5, LOC102724023, FOXO4, ABTB2, NHSL3, FRS2, TAF4B, SNED1, UFL1, DAXX, LZTS3, NELFA, CMYA5, KDM2B, HECW2, PTPN13, ZFYVE9, SLC22A15, ATRX, GPR156, IRAK1BP1, STK25, C18orf63, KIAA1217, LRP6, PRPF40A, INVS, RALGPS2, RSF1, NOTCH4, FAT3, MAPK4, DNAH9, APBA3, BFSP2, NXPE3, DISP2, PDGFB, KAT2A, PRKG2, GOLGA6C, GPR107, POLR3C, SOX15, EPRS1, MSTO1, SRP72, RBM44, CCDC18, PHC3, STAB1, SPATA31A5, GALNT17, MUC16, ASAP1, POMZP3, ADAD1, TNFRSF8, RPAP1, NALF2, IGSF3, C17orf78, RALGAPB, ANGEL1, CHERP, ACBD7, ARHGAP21, TMEM121B, COG4, CDK12, USP37, KCTD12, POLQ, KIF14, TBC1D10B, MAPKBP1, HSD17B11, MDM4, SPAG6, TET1, SFTPA2, C10orf71, COL20A1, OSMR, CHD1, AKAP9, EXPH5, PLCH1, PSD, ARX, DCLK2, VCX3A, PCDH7, TULP4, DCLK1, RPN1, RGL1, ZNF112, PER1, RECQL5, KYNU, MIS18A, GRIP2, RAD51AP2, DCUN1D3, HYCC2, SHANK1, NLRP5, GRIK5, RXFP4, PRSS56, DET1, IL9R, IQSEC2, CENPS, MTUS1, MEIS1, SPATA31A1, PWP1, CHST12, POU4F2, BRAF, E2F1, ZFC3H1, PPP1R12B, CYP7B1, SPATA6L, JADE1, CYP26B1, RNF40, MED16, CIRSR, DOCK3, GPR151, MIDEAS, WDR87, DVL2, SH3BP5, KIF21A, NPHP4, PRG2, VCY, CGNL1, TMEM80, TBCD, PPM1H, MPO, RFX2, COQ3, HMX2, GOLGA6B, CKAP5, PMFBP1, DSE, EIF4ENIF1, RIMS3, REPS1, CNGA1, ZFHX3, DOK6, SLC43A2, MCM3, CYB5R1, JKAMP, MAST2, KIRREL3, ZNF300, TCF20, NOXRED1, PCDH15, DDX3Y, TMCC1, GPR179, HDGFL3, SPIB, SETD2, SYT17, TUBB3, CHRNE, DCST1, NFIC, WNK1, IL18RAP, KNDC1, STK3, DPYSL3, GRIN2A, ZNF276, TOP1MT, EPO, ZSCAN29, NEDD4L, SPTY2D1, NEXMIF, DTWD2, CCR3, SLC45A3, CEP44, BRD2, SPTB, MYOM1, PIK3CD, MAP7D3, IRAG1, SPATA31A6, LRRC8E, AKAP5, TBX18, SPATA31G1, TMEM237, RYR1, RANBP6, ADGRL1, HS6ST2, LBP, ZFPM1, CORO2A, LRRC61, MAP1B, TTN, SPEM2, CNTROB, NKX3-2, CITED1, GP6, RFX8, CAMK2G, CDKN2AIP, TNIK, TMEM121, ARK2N, RNF157, TMEM232, TTLL11, CADPS, MTCL1, DGKZ, ZSWIM8, CLN3, TBC1D1, PACS2, RANBP1, BEND4, ADGRG6, ATP2B3, ALDH18A1, BEND2, RRP1B, CSF2RB, CFAP300, FOCAD, NRP1, SPRY4, POU5F2, SMCHD1, TIGD7, CDC5L, ZGRF1, ABCF3, CRB1, PDYN, CSMD2, P4HA2, DST, ATF7, RNF10, PPARGC1B, UNC13B, IPO13, DNAH8, ADGRB1, CALR3, NKTR, STAR, KIN, FBXL16, SLC2A4, CHTF18, IDNK, L3MBTL2, SREK1IP1, CAPN15, BCL9, CNOT12, TIGD1, TAT, SDHAF3, PTPN18, GRK1, CHIA, CFAP100, BRWD3, NFE2, EVPL, ZBTB22, VAPB, TPCN1, AGBL2, SYNE4, SKI, HMGXB4, GRIN2D, SLITRK5, IL12RB2, PARD3B, NBEAL2, SLFN12, SPDYA, VCF1, PTPRB, CCDC125, TPRN, SPECC1, CD2AP, KIF22, MEIKIN, LRP5, ITGA2, TOX2, ASCC2, MEP1B, WWC2, DENND6B, EPG5, ARRDC3, CDH7, ZSCAN21, TVP23C-CDRT4, DIS3, TSC2, ZC3H6, KIFC3, LRTM3, R3HDM1, ATL2, GATD3, COL7A1, CLASP1, DNAH10, CFAP184, APOL4, CC2D2B, SRRM1, KDM6B, CYP3A4, LILRA6, GTPBP8, NSUN7, GSDME, CDC42BPB, EPM2A, AFAP1L2, ZNF324B, CNTLN, FBXO11, RRAD, SAXO4, ABCA3, LDLR, RAI1, KLHL1, TKT, KDM4B, EAF2, TEX13A, LRR1, SLITRK3, ADGRG7, GPR119, WDR33, CRTC2, GFPT2, UACA, GALK2, FBRSL1, HYDIN, TUFM, SPATA31H1, IQGAP1, STOX2, SEMA6B, BHLHE22, NDUFA7, B3GLCT, BMP2, CARMIL3, UGT2A3, PTCHD4, DHRS7B, ALOX5, GFUS, OAS3, MPZL1, GPR62, REPS2, SMC1A, ROBO4, SGMS2, YY1, SLF1, CSF3R, MYO9A, HDDC3, LAMA1, KCNQ5, CDH22, VPS13A, PIK3C2G, SH3PXD2A, TMEM25, INO80D, VWA3B, CDYL2, CENPE, MUC5B, RALGPS1, ASH1L, PNN, DEDD, MTA1, CEP72, SASH1, CDC14A, SETX, CD200R1L, VPS13C, ZNRD2, AP3B2, ZMYM5, CBX2, CLIP2, ERMAP, APBA1, ARL8B, DLST, CARMIL2, PLAU, KLRB1, PEG3, BGN, RNF6, CCNB2, CSRNP1, GRIN1, ZNF439, ROBO1, FOSL1, SYNPO2, CERS5, SYCP2, ZNF821, ZFP36, HPSE2, OBSCN, CACNA1G, RASA2, DDX46, HMGCR, UBE2Q2, PPP1R3D, RPL17-C18orf32, DIAPH3, KANK4, ARHGAP18, PHACTR3, HSPA5, HMCN1, ATXN7, TTC6, CIC, METTL4, TRMT44, HOXC10, PUM2, PAPOLG, LTN1, FBXL7, SRCAP, AFDN, RMDN2, MTMR14, ANKRD34A, TROAP, PROSER1, SPATA31A7, DACT3, MYO16, JCAD, MXRA5, SRBD1, CLCN2, MYT1L, VWA5B2, KIRREL2, IRX3, LIG3, TPGS2, SPATA7, NUDT19, PXYLP1, HMBOX1, CENPU, FAM133B, NOLC1, BAZ1B, DNM1, BAD, PIK3AP1, CDH26, SH3RF3, CLIP1, DNAJC10, PHF8, HELB, SRRM4, CGN, GANC, CP, R3HCC1, FREM3, TTC14, ZRANB2, PDE11A, CXCL13, PRRC2A, XRRA1, ATF6B, PPIG, RTL8C, BCOR, CCR2, ADAMTS1, CHMP4B, ANXA11, NBDY, BCL11A, SRGAP3, TWIST2, ATP8B2, IER2, DDX27, BLTP3B, ALOXE3, WWTR1, MRS2, ZNF169, EFCAB13, TLN1, KLC3, PRKCSH, EAF1, LRRC8A, GCC2, MTTP, FSIP2, DMXL1, ABCC10, GIT1, FMNL3, SPATA31C2, LRSAM1, GPR161, REXO1, SOX5, POFUT2, TRAK2, ITGA2B, EVI5, HYCC1, URB2, TBX3, GJA8, SRRM3, PPP1R15B, UNC13C, HERC1, ANGPTL3, GDF5, ADAMTS3, ADAMTS13, SON, YTHDC1, SEC16B, H1-8, OR4K3, PYGM, RAD51AP1, MARK4, PASD1, LILRA4, DDX19B, TRAPPC14, SHISA8, ZBTB7C, DRAXIN, SMC1B, RBL2, TRAM1, FAM227A, BRD1, UBASH3A, AHCTF1, HERC2, ILDR1, STIM2, RERE, TOB2, PLEKHG3, IL20, FLG2, SNAP47, CLPB, TBXT, ITIH3, CFAP69, FOXRED1, TCN2, DHX36, ODF2, PCDH1, MORC1, ATXN7L2, PGAP1, HELZ2, STK36, LARP1B, NGDN, BAG6, ICE1, CLSPN, PALB2, FAM180A, ALOX12, MTRF1L, KBTBD6, MIB1, B3GALNT2, DLG5, C1orf216, LSM11, LARP7, ACACB, TOP2B, CYBA, ANKRD44, ARHGEF39, S100A14, DPP7, DMBT1, ARHGEF17, TBC1D25, USP8, GOLGA6A, KCTD3, DOCK6, SPATS2, CCDC186, MOV10L1, FHIP1A, MINK1, COQ4, PIGZ, AKAP12, RNF112, MTSS2, NASP, CCR5, C10orf67, EDC3, TNRC6C, RLIM, UBR1, SBNO1, NEMF, PDE7A, CHD6, GLTPD2, STAT5A, IQGAP3, PARPBP, ARHGAP26, LDB3, BICRA, PNPLA1, ALG11, NFATC3, NET1, TVP23B, CBX8, RAG1, SACK1A, CEP57, PARD3, PAN3, FASTKD5, DTX2, TTC39B, AFF3, RTF1, RIPOR1, SETD1A, ZFYVE28, MAP3K2, HPS4, BLM, GPRIN3, YY1AP1, WBP11, GBP7, ITIH6, BAHCC1, SPDYE4, ITPKB, RASGRP1, MXRA7, CLASP2, MUC15, PIP5K1C, FBXL19, SPATA31C1, TCF21, CMA1, NBEA, RNGTT, BIVM-ERCC5, CENPF, NFRKB, CFAP68, MRPS9, DUOX1, SOX21, UNC79, TICRR, NINL, GJA5, CATSPER4, RTKN, MEIOSIN, KANSL1L, POU5F1B, OLFM1, PRR30, CELSR3, MAP1A, EPB41L1, EFCAB5, HOXA11, SLC47A1, SORCS1, OSBPL8, CPA6, RPS6KA2, CENPQ, CD19, EARS2, ERAP2, FBF1, CXCR4, CACNG7, MEX3D, E2F3, VIP, DDX3X, STMN3, PCDHGB1, ACBD5, SFXN3, MLEC, ABLIM1, CAGE1, GTF2H2C, ATXN2, LMNA, MICALL1, FOSB, ARMC3, ZC3H18, OSBPL10, LPIN3, CLOCK, CLASRP, RPS27A, MACF1, JPH4, RIPOR2, LRRIQ4, LILRB3, PLCD4, DNHD1, AURKAIP1, KCNA6, MGAT1, DENND4C, FAM124A, GP1BB, DTNBP1, NCOA7, WDR62, C6orf132, GREB1L, OR6B3, RPRD2, NLRP11, HSPH1, CFC1B, BCORL1, KIF11, NCOR2, TASOR2, CHD8, GPHRB, CEP95, HLA-G, JADE2, CEP20, NUP35, ARHGAP32, SPATA31D1, FHAD1, PARP8, TECPR1, TBK1, GLS, PTPRO, LRRC57, KDM4D, MAST4, RANBP17, MECOM, ZNF407, TDRD12, OXA1L, ODF4, LRP1B, LCOR, NAV2, SPAG16, ZNF280C, FAT2, ZSCAN32, PKD2L2, SRSF6, DCAF1, DBX1, SLC26A6, OR4E1, CASKIN2, TRABD2A, COP1, KDM4A, PARP9, FDXR, TLR4, KIAA1549, MARK3, CIT, KANSL1, SNAP91, SHANK3, ZSWIM9, CYLC1, MEPCE, ACIN1, PCIF1, PPP1R15A, DCDC2B, PGR, NTRK1, SPG11, KIF20B, ERCC5, FGD5, SPATA31D3, HSF1, ACTR10, ADAM19, EFCAB8, SLC13A3, APEX2, SYCP1, UMAD1, OR5F1, CARMIL1, OGA, TSLIG2, MARVELD3, ARHGEF40, TSKU, UBE2O, SSUH2, STXBP5, CDSN, ARID1B, DMAP1, CEP350, TRIM45, DNLZ, TBC1D28, TNFRSF4, PLCL1, SYTL2, OGT, ANKRD28, DAAM2, KCNC4, XRCC5, RNASEH2C, IFNGR1, HEMK1, HUWE1, RBMS2, YDJC, RICTOR, PRRT4, RFXAP, CSPG4, SCAF1, NR4A3, AZIN2, PGK2, C16orf86, RBM34, ATN1

Column: 41598_2017_5960_MOESM5_ESM.xlsx-Supplementary_Table_5-Unnamed_254
Caption: (PKSP) search to identify novel putative substrates of these kinases. The resulting search produced 1234**5**  Supplementary Table 5
Genes (651): ENKD1, ZNF830, VCF1, FOXK2, DGKH, TNFRSF10A, TBC1D1, FAM53A, PRPF40A, PRDM1, NOS3, IQSEC3, MPO, SH2B2, SNTB2, UNK, MALRD1, ZSWIM8, CACNB1, DHRS11, COL25A1, PUM2, CDK18, WHRN, SF3B2, UNKL, SRRM2, C19orf47, CCDC177, PPP1R26, TRA2A, SRRM3, RREB1, MYRF, DLG1, MUC17, GDPD4, ASB2, C11orf96, PLEKHJ1, PARD3, TTC21A, METTL15, ILKAP, PUM1, MMP8, ANKRD34A, PITPNM2, MECR, SLC9A7, PKIB, UBR4, TEX13D, CCNL2, BLOC1S2, PICALM, MAF, TTBK1, HADH, FRMD6, NLRP8, COPS6, MUC20, LLGL2, TRA2B, DCTN1, DOT1L, VWA5B2, KAZN, ERICH6, CROCC2, BRAT1, PCDHGA2, CBS, KRT13, MEGF6, NCOA2, TSPOAP1, CECR2, PCM1, CHRNB3, EGR1, SMAD1, RALYL, CDSN, SLC36A1, LSM14B, MSL1, KIF4B, CHERP, DENND4B, MAST1, SMC4, MROH6, EIF4H, CELF4, SH3BP5, LAPTM4B, ARX, TOX3, GPRIN1, HMBOX1, NGLY1, SIPA1L1, FREM2, NEO1, TYRO3, BTBD18, KLHL6, RBM15, NOTCH3, APPL2, UACA, TCTN3, CEBPB, IQSEC2, GRIA3, NEK5, SAMD1, RGL2, CROCC, ZNF460, CHRM4, CHD9, CDC42EP3, RPLP2, PJA1, ZC3H7B, EIF3F, CWC22, MUC16, NINL, ZNF532, DHX29, VWA1, MDM2, MED16, GOLGA6L7, KRT14, OTUD7A, HEG1, REEP1, MN1, ELOA2, KIF14, ABCB9, KCTD3, ZBTB9, CNGB1, KDM3B, CCDC33, CASC3, CACTIN, PRKAB2, DGAT1, EN2, C1orf216, PRPF40B, POLQ, BAG6, RNF6, KRT16, CBX4, ARFGAP2, MANEA, ASTN2, PCDH9, HRNR, PCBP2, MAP4, NEU3, SYNGR3, PSTPIP1, DYRK1A, UNC5D, EDA, CD109, CDK11B, SMIM21, RBM14, TMEM131L, NUP153, OSBPL7, SH3KBP1, MAPK8IP2, ETV2, FOXF2, ADGB, ASPSCR1, KIAA1671, RASSF7, INSYN2A, EIF5A, ASCL2, UBA7, CDKN2AIP, RNF10, PCGF6, BAZ2B, CKAP4, KDM2B, SLC25A11, ISL2, MTSS1, FOXD3, RHOXF1, ANKRD13B, IQCE, SHC2, PDZD2, ATP7B, NUBP2, DDRGK1, KANK3, CUTA, AHNAK2, IGSF5, SF1, STK4, SFTPD, TMEM178B, ARID4A, EDC3, NGF, KIF4A, SPTBN4, PBX4, SPATA31C1, PPP1R3E, BAG3, KMT2B, KIAA1614, BSCL2, ROR1, CFAP20DC, SRRM5, HOXA5, PRUNE2, PCSK6, AGAP1, PRKCD, MDM4, PCDHB14, FBXO38, IPO8, TP53I11, UNC5A, ZMIZ1, SHANK2, OLAH, MUC21, ZNF696, MARK3, PLXNB1, ARHGAP4, HNRNPA3, ZFAT, ANXA6, PTPRZ1, PDS5A, NOL9, IDUA, TOMM40, FKBP6, TMEM132A, KCTD15, CTTNBP2, SRSF4, ADCY1, TNS1, BCL11A, PHF1, NSMCE2, MAGED2, PRKRIP1, SMAD6, ZDBF2, TSPAN10, POP1, BCKDK, PTPRK, POLR3E, RGL4, MYCT1, MLLT6, YY1AP1, SECISBP2L, PCDHGA11, GCC2, DUSP9, C2CD2, MPP4, ZBTB11, NSL1, PAFAH1B2, AK9, PARP1, KIAA0232, RP1L1, ZC3H18, PROB1, PERM1, SPG11, PCDHA9, NCOR2, GLI3, NR5A2, ARID1A, RASA2, HECTD1, FCAMR, TBXT, ZNF469, INTS5, TRIM8, HMX1, RERE, RBM11, CACFD1, GRAMD2B, ZG16, TENM2, CACNA1E, PHRF1, ANKHD1, LAMTOR1, DCAF10, PAPOLG, ALPK2, SMARCA5, DR1, AGTPBP1, ZFTA, PRICKLE3, BIRC6, DPP7, SFPQ, PCDHGA3, DDN, THRAP3, MSH5, PDLIM2, MAP1S, PYGO2, SZT2, LBR, ASXL2, SMARCAL1, UBE2O, NDRG3, CRY2, MYO18B, RNF19B, AGAP3, RHOV, PCDHGA9, CLPTM1, BCL9L, IRGQ, EPC1, EDA2R, GARIN3, CHD2, FOXK1, PNISR, BCORL1, PCDHGA12, CCDC190, TCF20, DNMT1, KIDINS220, CYB5R4, DHX15, NBAS, MUC19, H1-4, UNC45B, POM121C, RBMXL3, PPARGC1B, PWP1, CAMK2B, FIGN, TWIST1, GARRE1, POM121, AFF4, ARHGEF12, ANKMY1, SON, SNPH, EXTL3, PHLPP2, PKHD1, GALR2, TNFRSF10C, TENM3, MAST2, AQP2, CPXM2, DHCR7, ANK3, SHROOM1, TMEM151B, MPP2, MBD5, OLFML2A, SST, ECI2, SCRT1, REL, ABI1, AFDN, BCLAF1, SIN3B, KIAA0408, ABTB3, MAML3, BCOR, TTN, CAPN15, SKOR2, PC, TREX1, DNMT3B, OOEP, ZNF414, IRS2, NR3C1, CCNO, PDZK1, RNF217, ABTB2, FUBP1, ANKRD9, TCOF1, CCDC188, NAE1, NAA30, DOCK1, XRCC2, CALY, CSPG4, JPH2, EFTUD2, SIK3, TRIOBP, CDH3, FBH1, BOD1L1, TRPM4, WNK2, ZFHX3, CHRNA4, CCSER1, ZC3HAV1, URB1, BORCS6, DNAJC6, PAN3, ZFP36L1, POLR2F, BRD3, CUX1, CDC14A, PCDHGA6, VTI1B, RORA, CDV3, LRCOL1, MUC7, MED1, TMEM40, MAP1B, HOOK3, PHIP, FAM153A, SBK3, ELF3, SYNPO2L, HOXA4, MRPL18, COIL, CACNA1G, BCL6, BAG1, SPATA18, CXXC1, RALGAPA1, PIH1D1, RASIP1, PSG11, PCDHGA5, TRIM28, MLPH, EMD, NDC80, TFE3, PAQR9, SH3BP5L, UNCX, CRACDL, EPCAM, CBARP, KIRREL2, EIF5AL1, MED13L, MYCN, HIVEP3, GSG1L, NCKAP5L, LTA4H, FOXB2, STARD10, PNRC1, PRPF6, POLDIP3, EPN2, ILF2, LRCH3, NDEL1, CD68, NEURL4, GNG2, PTPN7, EPOP, EPX, BRD2, RUSF1, FAAP100, DVL2, CES4A, PHETA1, LRP3, MUC1, LRIG3, MYO15B, CCNI2, SMIM29, DIP2A, ZNF638, ZNF574, TNFRSF8, PALLD, NOC4L, RIT2, LAX1, PPM1H, PRRT1, RBM20, STC1, SETD1A, HDDC2, GATA2, MAST4, NRXN3, BICRAL, KDM6B, SOWAHA, RCOR1, TASOR, TSFM, CDKL5, EIF3H, TIGIT, CACNB2, CATSPERD, RP9, STXBP5L, PTPRD, AHNAK, SPEM2, HLCS, GAS2L1, SOX4, SPTBN1, EEF2K, ADGRG4, IL4R, NRG2, CBFA2T3, MCAM, MARK2, DLX2, RRP1B, IMMT, ATRIP, EMC3, PCDHGA10, IRS1, MACF1, HGS, CIC, SP1, ASH1L, KANSL1, CEMIP, C2CD4B, SRRM4, ZNF526, MAGEA10, HR, SRCIN1, ZNF628, SHROOM4, SPINK5, OBSCN, NAV2, FAM167A, KIF26A, PEX39, TMCC2, PHLPP1, FRMPD3, IL1RAP, EPHX3, DOK6, ECEL1, SYT15, PLAAT5, LRRC7, DNAH1, CARD11, TUT1, ABCA2, BCL11B, NOL7, CPA1, TMEM200C, RAP1GAP2, TNKS2, DAB1, EMILIN1, DCAF15, FRMD4A, LAT, ERAL1, GLDC, REPS1, INCENP, HSPA14, PER1, FOXC2, BAD, NKX6-1, ZFYVE26, ANKHD1-EIF4EBP3, HDIP1, PCDH15, COQ4, PCDHGA7

Column: 41598_2017_5960_MOESM5_ESM.xlsx-Supplementary_Table_5-Unnamed_255
Caption: (PKSP) search to identify novel putative substrates of these kinases. The resulting search produced 1234**5**  Supplementary Table 5
Genes (113): PNCK, UFL1, RHOT1, TTN, FAM120C, PRKAR1B, PRKAR1A, COL19A1, GLRA3, C2CD5, TTBK1, ITPRID2, MERTK, QSER1, PARD3B, DNHD1, GOLGA4, ZNF382, PARD3, MT-ND5, RIMBP3B, GLRA2, WDR45B, GALNT11, ERCC6L2, RNF169, UQCRC2, ZFHX4, NID1, FCAR, AFF4, BTAF1, RAB7A, CYB561D2, ERLIN2, CYP39A1, UBC, SUCO, SPATA6, DNAH2, PRDM2, RIMBP3, NBEA, ABCA13, CCDC83, LUZP1, BRPF3, JARID2, DCLRE1B, GUCY1B1, ZZZ3, OR51A2, HOXB7, IGSF22, FBXW11, FHOD1, RPN1, PDE4C, MYH10, KRT10, ATXN2, IGDCC4, C12orf43, PRKN, SRRM2, OR51G2, SLC5A1, F13B, FAAP100, RIMBP3C, CNOT1, RPGR, OR51A4, RPS27A, DDX43, ERBIN, NHLRC2, PRIM2, TEX10, GLRB, DEPDC5, USF3, DST, PINK1, LRTM3, ZFHX3, CKAP5, MAP10, L1TD1, MAN2B1, HCFC1, RAB11FIP5, ITGA11, VWA5A, GLRA1, UBB, FAP, UBA52, ECM1, PKP4, LRIF1, ADCY8, TSLIG2, ANTXR1, CYP8B1, KIF6, MAK, MRPL22, PRSS23, RTF2, SLU7, SPATA16, OR10D3

Column: 41598_2017_5960_MOESM5_ESM.xlsx-Supplementary_Table_5-Unnamed_256
Caption: (PKSP) search to identify novel putative substrates of these kinases. The resulting search produced 1234**5**  Supplementary Table 5
Genes (805): PHF24, TAF1C, PRR12, DENND4C, SON, PIGA, BEST2, GOLGB1, CD68, OTOG, CNKSR1, FAM90A10, MECP2, CHRNA3, SETD2, BLOC1S3, KDM6B, FNIP2, MPPE1, BRSK1, MAPK8IP2, NUP133, MARK3, ZNF79, SLC38A5, DNAH12, HLCS, ZDBF2, DCUN1D2, SETX, TMEM131, MAST2, FNBP4, ZNF839, SRRM1, OSBPL11, SYT6, STK32C, USP36, POMZP3, AGTPBP1, BAD, SPATA18, NPB, CDH1, PHF14, CCDC142, TSPYL2, REV1, NFRKB, DOLK, BCORL1, ABCC12, FKBP6, FAT2, AGO2, HSPB6, TBX3, ANKHD1, ALDH1B1, ZMYND11, HDAC4, FAM216A, HTT, POMT2, TBC1D1, FGF13, USP43, DHX30, PKN1, BAHCC1, KCNQ4, ASXL2, TMEM132D, PSIP1, CAMK2G, ABL1, PDE3A, FLG, ANK2, CATSPER4, PPFIA1, KAT6B, ZNF74, C19orf47, SNX16, TBX6, GRM5, REEP1, PDE11A, ARHGEF5, CHD9, ALDH16A1, STK39, PUM2, ESYT2, WDR62, FANCA, CLK2, MLLT6, SLC22A12, POM121, AFAP1L1, CASR, CELSR3, PPM1B, PRPF40A, NBEAL1, KDM4B, SHANK2, USPL1, GCG, NUDT16, LEPR, PABIR2, PAPPA2, SPNS2, RPA1, ZNF652, GSC2, KCNA6, ERICH3, BRWD3, PROB1, RFX5, MGAM2, PHACTR1, PDILT, LRRC41, KCNT1, CRTC2, PLEKHG3, GPATCH8, CARD14, FAM90A7, DMXL1, CAMSAP3, BCL9, DSCAM, HSD17B13, SDAD1, ZMAT5, SYCP2, APOL3, TULP4, PCARE, IPCEF1, MAP7, TTC9, EFHC1, RFX4, XRCC5, PCDHGB4, TSHZ3, MAP2K7, PEX16, LRTM3, PRICKLE3, KCNK2, NAV2, CASZ1, KCNE3, CTNNA3, CEP164, SPECC1L, DNAI2, FAM90A14, CENPE, ADM, TSNAXIP1, BTBD8, DNM3, SLC25A47, RTN4, C16orf86, ARHGAP25, OPRD1, PANK2, GTF2E2, TOPORS, MAP3K8, IPO11, ZNF395, CUX1, AGL, EFCAB8, COBL, MTOR, ALS2, DUSP29, HMX2, ZMYM4, MUC16, ZC3H18, ATR, ZKSCAN8, MPO, FAM90A23, TMEM237, HERC6, CDCA7L, ANKRD33, DNTTIP2, NOL6, NFATC2, FAM90A9, UBR1, RIPOR2, FAM133B, CXXC5, NOXA1, ARHGAP20, GRK7, FRMPD2, PINX1, MED17, SACK1D, APBB2, ORC1, TRPC4AP, SYCP3, ELFN1, HEPHL1, NLGN4Y, FOXO4, SPDYE4, RUBCNL, TMEM200C, ECI2, MLLT3, IL9R, BICD1, SCNN1B, PDE4D, UBASH3A, PRX, SLCO4C1, GTSE1, SNPH, ZNF629, SFMBT1, CPAP, SNX33, ATRX, GARIN5B, PARD3, C9orf152, STRADB, TSEN54, SORBS1, ZFP37, USP32, KIN, RBM45, AP1M1, RIGI, PER1, PIEZO2, IGSF9B, CXXC4, RIN2, RB1CC1, RALGPS1, AMBRA1, ATAD3B, MDFIC, MAP1B, PHF11, TCP10L, SYNJ2, CHLSN, SIRT2, TCOF1, TEKT2, EPG5, KDM5C, FCHO2, BORCS6, MTSS2, LIMD2, PCNT, EEIG2, KIAA1217, FAM53C, NCOR2, DYNC1I2, FOXF2, MPHOSPH9, CEP350, DDX28, HEG1, NR4A1, ARL8B, UNC13C, MACC1, ARHGAP42, CARMIL3, CECR2, PBRM1, LYST, BCLAF1, KIFC1, CLASRP, EPS8L1, PSMB9, LTBP2, FCRL2, ZCCHC10, TRIM64, SLC4A4, BNIPL, OLFM4, KIAA0825, ASTN1, PGBD5, KIF13B, RBL1, PARD3B, EML6, SPACDR, SHC4, POM121C, R3HDM1, TMEM132B, DOCK1, HOXD4, SLC7A6OS, EIF2AK3, RAI1, ZNF2, IRAK4, IQSEC1, PIF1, C10orf71, ZNF106, ENDOD1, HMCES, VPS50, SORCS2, SNX5, RREB1, RANBP3, SYCE1L, CST11, ZCWPW1, BPTF, ANKRD20A1, SACK1B, KIAA0408, H1-8, MACF1, ITPKB, PRR35, TRIO, FLRT2, ZC3H3, CEP85, ALKBH5, HECTD1, KISS1, CDK13, RSRC1, SNURF, KDM5D, TK2, SARM1, WDHD1, PDE4A, OTOF, SDK2, CFAP91, SP140, GRAMD2B, ANKS1A, CCPG1, GLIS3, TBX15, USP22, ZZEF1, URB2, RAB43, UNC13B, ARHGAP22, CHTF18, ITGB1BP1, NCOR1, SLA2, MLX, SH2D7, TRIP12, KCNE4, MAPDA, TRPV5, MTMR2, BACH2, MS4A2, EPHX3, C10orf88, ZNRF1, XAB2, SACK1E, RSBN1, PPHLN1, ZC3H14, EI24, HJURP, HDAC7, EIF3G, SLBP, PLEKHG1, NHSL3, FAM47A, CARD8, PTOV1, BOP1, RAD51AP1, TPPP, FIRRM, PPIG, CFAP47, SYNPO2, PDGFA, SASH1, KCNJ16, NKTR, HAUS6, DGKZ, PRR23D2, SHANK1, LSM11, KIF23, CLIP1, GPATCH1, RAB32, DOCK5, RPS6KA5, USP6, FAM13A, HPS1, CASP8, TTBK2, ZRANB2, ZNF8, NFATC4, CENPV, ARL6IP4, TGFB1I1, ZMAT1, CSMD3, NFIB, CLIP4, ACAT2, CTU2, RAP1GAP, FAM110A, NCBP3, PHF7, ARHGAP19, EGR2, TBC1D4, ZNF783, BLTP1, RNPS1, SERPINE2, NLGN3, PLEC, RAB3IP, LNP1, ARID1A, AGAP2, KCNQ5, VPS37A, HECW2, VPS8, LUZP1, TRIM28, FAM124A, MAST1, WNK2, ERCC3, CKAP4, SPATA31G1, KLF17, ARHGAP21, P2RX6, DCDC2C, CPLANE1, DHH, OVCH1, FFAR4, CEP170, CHD5, FLNA, FAM50B, FHIP1B, H2BC1, RPUSD3, ARHGAP44, ARHGAP45, EYS, SRSF11, LMTK3, LRRFIP2, CTDSPL, PITPNM2, NLGN4X, FAM50A, GSC, TCTN1, PCM1, SOWAHB, LRRK1, TMCC1, NCAN, CAPN15, ATCAY, NKAPL, FSCB, RESF1, TCHP, NADK, TRPV6, LRRC61, LAMA3, STOX1, MTCL2, SCAPER, RALGAPA1, TMEM132C, PPFIA3, KRT222, ESPN, EAF2, NPHP4, CACNA1H, ANKRD36, SPAG17, SCN9A, ZC3H13, SLC2A13, ZFP91, DYNLT5, HES6, FDX1, IWS1, GANAB, PDZD8, NLGN1, THSD7B, ALOX12, UHRF2, TRIML2, ARHGEF17, POLA1, NDST4, SCAF1, RGS22, SP8, CSMD1, LRRC38, UBR5, MEGF8, PCSK1, DCHS2, ROBO2, POU4F2, ASTL, ARHGEF28, SMTN, MYH7B, PTPN2, CHD8, NRG2, USP4, MYO15A, UNC5A, ASXL3, LGR6, TINF2, TTF2, KCNQ1, SOWAHA, CNTROB, ADGRG7, KIAA1671, L3MBTL2, MAP2, PIK3CD, MYO15B, SH2D6, TUBA1C, AGO3, PKD1, FAM90A1, SHISA2, MED12L, GLI1, ZFC3H1, ANKRD50, EXOC3, NPAS3, TMEM18, FAM90A26, ILKAP, ADGRG1, PRR30, RSF1, KIF3A, ANKRD36C, ZBTB1, PHF2, FAM90A8, ARHGEF6, OVCH2, SRRM3, VAX2, MRPL1, TRIM64B, DST, PNN, NCOA1, EPAS1, LAMA1, SRRM2, CSMD2, PSMD12, RBM15, HDGFL2, GJA10, PPARGC1B, SPATA2, DENND5A, SPECC1, DDX39B, DOCK6, KMT2D, UBE2O, LRRC37A, USP24, ARPP19, MSRB2, ACIN1, GPR179, ASH1L, HIPK1, OXSR1, PCLO, RIMS3, CACNA2D2, APBA3, SMARCAD1, OXGR1, WDR59, ZNF385B, CIC, RIMS2, TMF1, SLC43A2, MYO10, ARX, DCP1A, SPEM2, NDEL1, MAPK4, DCP2, CDC42BPB, MAGEE2, COMT, EVPL, CCSER1, SMG5, ABCA1, KCNH7, BSN, OTUD7A, IL4, GRB7, TG, PXN, TTC14, RBM15B, FAM228B, DUS3L, SPEG, UNC80, CCDC91, DYRK2, SP2, TSC2, TTLL11, OLIG2, NYNRIN, FNIP1, RALGPS2, C19orf53, RNF225, ATP2B2, TRPM4, KMT2B, CHKB, TOR1AIP1, CHRM1, BRD8, WDR46, FSIP2, TMEM250, PCDHA5, SBF2, AK5, ADAMTS3, OTX2, MAPK8IP1, MUC12, DUSP26, PRR23D1, PRRT4, CACNA1A, PIKFYVE, MARF1, ADAMTS13, SHROOM1, CCDC27, LYPD1, AGO4, CWC25, FRAS1, ATAD3A, MAP6, HOXD11, KIF18B, RNF157, BRSK2, SRSF7, PTPN3, STOML2, YWHAG, CASKIN1, PPRC1, ARHGEF7, KDM4A, CCDC186, SIPA1L3, RIMS1, MAST4, IER2, DAAM1, KIF3B, PCDHGB5, ADAMTSL2, SRC, PRDM2, ZDHHC17, STAR, CCDC170, BIRC6, CPED1, FAM53B, BRAF, NHSL2, ARPP21, MTMR14, MTCL1, CBX2, MAGEB6B, ATP7B, AFAP1L2, PLAU, HTR3D, BTBD7, ACAP3, MAPRE2, DEPDC5, MIDEAS, RAB11FIP1, DGAT1, R3HDM2, SLCO3A1, MYO18A, FRY, NEK10, FRG1, ADGRB1, C1orf216, KLHL3, PATJ, SUCO, SZT2, MYO3A, GPR153, INO80, HIVEP3, KANK4, S1PR2, SLC47A1, RAD52, RPS6KA2, RPS16, ESYT1, PDE1B, EHBP1, TTC6, SPICE1, RABGAP1L, MBTD1, UNC13D
